Paper: PMC7415504
Gene lists read by software from the paper's tables and supplementary files (Rummagene). Names were converted to human gene symbols, whatever the organism studied; row order is not kept.

Column: v1.xml-Table_3-MAPPED_GENEa
Genes (8): PKD1L1 SSBP4 RPL15 MARK4 EXOC3L2 ADH1B LINGO1 NKIRAS1
